Paper: PMC4232771
Gene lists read by software from the paper's tables and supplementary files (Rummagene). Names were converted to human gene symbols, whatever the organism studied; row order is not kept.

Column: supp_bio.201410066_Table_S2.doc-0-MAMMALIAN_ORTHOLOG
Caption: Supplementary Material
Genes (13): DCTN5, PEX19, NVL, ACO2, TNPO1, KYAT3, HSP90AA1, MTOR, IPO5, TADA2B, EIF2B4, CLNS1A, SRRT
